Source: Rummagene, which extracts columns of genes from supplementary tables. Genes are given as human symbols even where the study used another organism, and not in the table's order.

Genes (6): EGFR, ERBB2, BRAF, TP53, KRAS, MET
Column: ol-18-05-4762.nxml--Unnamed_0
Caption: mutations in TP53 (P=0.045) were identified among the cohort of Chinese patients with NSCLC (**Table II**)  Frequency of somatic mutations among patients with non-small cell lung carcinoma in the present cohort and TCGA cohortSomatic mutationsTP53EGFRKRASERBB2BRAFMET

Paper: PMC6781496
